Paper: PMC10084661
Gene lists read by software from the paper's tables and supplementary files (Rummagene). Names were converted to human gene symbols, whatever the organism studied; row order is not kept.

Column: 40104_2023_845_MOESM1_ESM.doc-3-Antibody
Caption: Liver tissues were separated from each sample and fixed in 4% formaldehyde for **1**  Additional file 1: Table S1. Ishak scoring system for liver fibrosis. Table S2. Ishak scoring system for liver inflammation. Table S3. The antibody for western blotting. Table S4. The antibody for immunohistochemistry. Table S5. Primers for qRT-PCR. Table S6. Chemical composition identification in MFAEs by LC-Orbitrap-ESI-MS. Fig. S1. Chemical composition identification in MFAEs by UHPLC-LTQ-Orbitrap-MS spectrometry. Fig. S2. Analysis of interaction targets (A) and pathway enrichment (B-C) between MFAEs and liver injury. Fig. S3. Expression and liver pro-inflammation factors levels in acute/chronic liver injury mice
Genes (5): HMOX1, MMP1, NQO1, TIMP1, VEGFA
